Paper: PMC11978891
Source: Rummagene, which extracts columns of genes from supplementary tables. Genes are given as human symbols even where the study used another organism, and not in the table's order.

Column: 41598_2025_Article_95676.nxml-Table_4-Outcome; 41598_2025_Article_95676.nxml-Table_5-Outcome
Genes (7): IL6, IL18, IL5, MPO, TNF, IL13, IL4

Column: 41598_2025_Article_95676.nxml-Table_6-Outcome
Genes (8): IL18, IL4, IL6, OCA2, IL13, MPO, IL5, TNF

Column: 41598_2025_95676_MOESM5_ESM.xlsx-7fd18f0e8ac1df62599302de0535817-Unnamed_7
Genes (135): TPM2, PEPD, MAP3K5, MXD3, PXYLP1, FLT3, SAMD15, CNN2, SIRPB1, CDK6, MYO1G, TGIF1, STXBP5, ZBTB16, ABO, ZBTB2, JMJD1C, RAB21, DOCK8, HMGA2, TNFRSF10C, MYO1C, CASZ1, RBPMS, RPN1, PNPLA3, RIN3, SLC2A1, PAK2, CREB5, FES, GALK1, FLNB, SLC9D1, HDAC7, HTT, ZC3H7A, HNF4A, GLCCI1, RERE, IRF4, NUDT14, TERT, GC, SPHK2, ETS1, INPP5D, CHD7, BCL2L13, MPO, FAM53B, SPRED2, AMZ1, TOX2, BRD3, RASSF3, PDE3A, SLC12A7, ARK2N, STXBP6, SV2A, ZMIZ1, GLG1, TBC1D9B, TBC1D14, NDFIP1, LST1, SPTBN1, GCKR, ZNF516, FOXP1, ZNF423, PLAUR, CIT, PCLAF, FCHO1, EHD4, TRAP1, PTPRN, DOK2, MPZL3, RP1, ZNF101, ITGAL, CCDC125, ZNF316, HIVEP1, SMG6, AGBL5, AKT1, LRBA, PCGF3, ZGPAT, IFITM2, CHSY1, ADGRE5, ATXN1, DNAJC12, CSF3R, TLN2, ACVRL1, LIPA, GTF3C1, HBS1L, ERH, IRF8, TPST1, MECOM, CXCL12, DRG1, AMPD3, SFXN2, INPP5E, PTPRA, PLCB2, MLXIPL, CEP295, BBX, COX5A, NLRP3, ITPR2, PKD1, STEAP1B, CXCL6, MBD2, DTHD1, RASA2, LNPEP, CPS1, DHRS12, TSPAN9, CMIP, ADGRL4, VMP1, MXI1
